Paper: PMC8176168
Gene lists read by software from the paper's tables and supplementary files (Rummagene). Names were converted to human gene symbols, whatever the organism studied; row order is not kept.

Column: ijmsv18p2532s2.xlsx-Supplemental_Table_2-Supplemental_Table_2_54_crucial_cancer-related_genes; ijmsv18p2532s2.xlsx-Supplemental_Table_3-Supplemental_Table_3_69_SNVs_sites_in_54_cancer-relate_genes_of_23_PTCs_samples; ijmsv18p2532s2.xlsx-Supplemental_Table_4-Unnamed_1
Caption: Supplementary tables  Click here for additional data file
Genes (54): AFF1, ARID1A, ARID2, AXIN1, BCL2L2, BCR, BRAF, BRCA1, CBL, CDH1, CDKN1B, CHD4, CREB3L1, CREB3L2, CSF1R, DDX5, DNMT1, DNMT3B, DOT1L, EP300, ERG, EZH2, FH, GAB2, GLI1, GNAQ, H3-5, IRS2, KDM6A, KMT2A, KRAS, LMO2, LYL1, MAX, MLH1, MSH3, MSH6, NFKBIE, NOTCH2, NOTCH4, PDGFRB, PIK3R3, PTEN, RARA, RB1, SMARCA2, SMARCB1, SOS1, STAT3, STAT6, TCF3, TP53, TRAF2, TSC1

Column: ijmsv18p2532s2.xlsx-Supplemental_Table_5-Supplemental_Table_5_Co-occurring_of_Mutated_Genes
Caption: Supplementary tables  Click here for additional data file
Genes (9): BRAF, BRCA1, CHD4, CSF1R, EP300, NOTCH4, PDGFRB, RARA, STAT3

Column: ijmsv18p2532s2.xlsx-Supplemental_Table_5-Unnamed_1
Caption: Supplementary tables  Click here for additional data file
Genes (12): CHD4, CSF1R, DNMT3B, H3-5, IRS2, KDM6A, KMT2A, NOTCH2, NOTCH4, RARA, STAT3, TP53

Column: ijmsv18p2532s2.xlsx-Supplemental_Table_6-Supplemental_Table_6_Differentially_expressed_genes_within_54_mutated_genes_in_PTCs
Caption: Supplementary tables  Click here for additional data file
Genes (7): CDH1, DOT1L, ERG, GLI1, NOTCH4, PDGFRB, TSC1

Column: ijmsv18p2532.nxml--Gene
Caption: Table **4**  Differential sites of mutant genes in cluster analysisrs386636935CLTCL1rs113488022CDH11rs2279902PRKDCCREB3L2DGKZCYP2C18GNAQTET1SLC44A1NADKrs35389228;COSM4002112PRKAR1AHDAC5KLF2IL15RARAPGEF1rs2296212FZD8NCOR2
Genes (6): DGKG, MPND, NPIPB5, PRR21, SGSM1, TRIM67

Column: ijmsv18p2532.nxml--Mutation_sites
Genes (17): CDH11, CLTCL1, CREB3L2, CYP2C18, DGKZ, FZD8, GNAQ, HDAC5, IL15RA, KLF2, NADK, NCOR2, PRKAR1A, PRKDC, RAPGEF1, SLC44A1, TET1
